Paper: PMC8706723
Source: Rummagene, which extracts columns of genes from supplementary tables. Genes are given as human symbols even where the study used another organism, and not in the table's order.

Column: ijms-22-13237.nxml--Gene
Caption: of the tested and reference genes were chosen based on our previous experience (see **Table 4**)  Sequences of oligonucleotide primers used for real-time PCR in the hypothalamus and choroid plexusGenes under studyIL1R1IL1R2IL6IL6RIL6STTNFTNFRSF1ATNFSFR2AReference genesGAPDHACTBHDAC1
Genes (9): IL1B IL1R1 IL1R2 IL6 IL6R IL6ST TNF TNFRSF1A TNFRSF1B
